Paper: PMC12797693
Source: Rummagene, which extracts columns of genes from supplementary tables. Genes are given as human symbols even where the study used another organism, and not in the table's order.

Column: 12935_2025_4087_MOESM5_ESM.xlsx-S6A_sc_vs_11B_-_down-Unnamed_9
Genes (653): EMILIN2, ACAD10, GALNT2, ITIH4, CDH2, NCEH1, ADGRB2, HTRA2, MGAT4A, MSMO1, TAPBPL, LDLR, GBP1, RAB9B, MVP, B3GNT9, ITGB4, CNIH4, ADAM12, CDK5RAP3, SOD3, CD70, PTK7, CYB5D2, RNF185, SLC44A1, LOXL1, CPM, CRTAP, MTARC2, SULT2B1, FNDC10, ALDH1B1, TMEM97, SLC22A23, PTPRD, HMOX1, SMIM13, VMA21, CSF1, TMEM109, TOMM7, MCUR1, HACL1, CRAMP1, AK4, ERLIN2, HIGD2A, ODR4, SUN2, DCBLD1, SEMA3A, P4HA2, ADRA2A, MALSU1, CRISPLD2, KRT18, NICOL1, EFEMP2, CKLF, IL10RB, CASZ1, KLHL8, CASD1, PANX1, CYBRD1, PTPRJ, SFXN3, HIBADH, SLC67A1, CCDC71, ERFE, CTHRC1, TAF1D, P2RX4, MET, PTCD2, PHF2, INA, AMIGO2, ETFA, CAVIN3, ATL3, MIMS2, TENM2, PRSS23, KDELR3, ELOVL1, TEAD3, GAS6, ERLIN1, TMEM147, ABLIM3, MEGF6, EPN2, DSG2, SPEG, ACBD5, TENM3, C5orf15, DENND3, WDR97, EDIL3, ZNF697, MCEE, RP9, KRT80, HHIPL2, ACSS3, STX12, ZNF280B, TGFB2, TRIM59, TOR1B, MRM1, ITGAV, UFSP2, MRPL30, LPAR1, PEX12, RAI14, FAM171A1, CCNQ, CAV1, GLMP, BTN3A3, TIMM22, ERBIN, ACAD11, PAX6, LBR, PLSCR3, LRIG3, SERPINE1, MMAA, CCDC127, DAB2, DOLK, GJA1, ROR2, SPTLC1, SDCBP, ACSF2, COL10A1, ZNF318, MYOF, PLXND1, SLC36A1, TNC, EHD2, ELFN2, B3GLCT, MGST3, TNFRSF9, LGR4, DPAGT1, MAN2A1, ZDHHC6, RFTN1, ZIC2, AHNAK2, SLC66A3, IKBIP, ACVR1B, HLA-A, OCIAD2, LSS, LDB3, FOXP3, FBN1, JUN, APOH, STEAP2, DCAKD, TMEM184C, DNAJC14, SCARB2, THBS2, FITM2, VMA12, SNRNP35, WDFY2, OXA1L, BCL7C, FZD7, ITGB1, SLC35G2, CLDN12, ZDHHC12, TMCC2, UBXN4, GRID1, TMEM192, COL7A1, MRPL13, SSPN, ACTA2, PROCR, NPTN, MTRES1, RFX2, NTM, HLA-C, CRLS1, CCDC80, CGNL1, CGRRF1, OSMR, NPC1, TMT1A, RACGAP1, TSPAN2, SERPINH1, SNAI2, CKB, PTPN1, ENOX2, MRPL35, NAT14, MYL1, CENPX, FOSL2, AUH, MYLK, COL5A2, AGMAT, MYO1C, H6PD, RFT1, PTGR3, MRPL3, COL18A1, SIRT5, NEXN, AXL, SSR1, PTPRE, ALDH3B1, DCD, P4HA1, MRPL41, AMD1, ADGRE5, ARMCX2, CDH11, ME3, DHRS4, PLCD3, CSTA, EDEM3, MTFR2, VKORC1, ALDH7A1, MUS81, TXNIP, COL16A1, CCDC90B, CAV2, MRPL14, KCNJ2, SH3BP1, SLC35B3, RNF149, ILDR2, DEDD, MICU3, DERL1, BNC2, GNS, SYTL5, CNKSR3, C2CD2, HFE, COX7A2, RAB32, DARS2, GPX8, HMGCL, LNPEP, CALD1, SEMA6D, CKAP4, SPANXB1, SLC7A7, CYB5R3, COQ10B, JAZF1, ISOC2, CPA4, OLFML2A, SGPP1, SPG7, NVL, SAYSD1, GNG10, HPSE, KIF23, TAP1, YBX3, LAMB3, ECI2, ARHGAP26, ABCC3, VANGL1, FYTTD1, NKX2-1, HLA-B, CD44, NUP153, TFRC, SLC25A46, GBP2, LAYN, EBF1, ORAI1, MRPL23, FZD1, TST, SLC26A2, NEMP1, GGCX, APOB, LRRC17, EFNB2, HAPLN1, ITGA5, EPHA5, NXT2, TLR6, AMACR, TMEM120A, PCDHB11, BCL7B, CHDH, ATP2B4, PPIB, ITGB5, IGFBP7, LIPA, FRS2, RAB29, ZNF445, ECM1, LGALS3BP, EPHX1, NTN4, RAB5B, SLC39A8, MRPL11, DEGS1, RAB27B, JUP, ATXN1, COL3A1, FTL, SNAPC2, TAP2, PXYLP1, EMC4, MRPL4, IGF2BP1, P3H1, MBOAT7, FZD2, SDR39U1, THY1, TGM3, LTF, PLOD3, CGB8, NDFIP1, AURKAIP1, TMBIM1, PYCR2, C1QTNF2, H4C16, MKKS, SRPRA, PLPP3, NFIL3, ITPRIP, GLS, ITGA11, PPIC, FOSL1, GMCL1, LRP11, KIRREL1, DLG1, COX16, SSR4, ZBTB20, COL2A1, TMEM38B, ERAP1, KRT6B, MRPL34, ULK1, PNPLA2, TLCD4, RNF11, ITGA3, AHNAK, RAB34, PLEKHG4B, GGT1, ASNSD1, FNBP1, S100A9, NBL1, LOXL2, LRRC15, TMEM267, CD274, OPA3, FARS2, BMPR1A, TOR3A, TMEM106B, EMILIN1, TMEM9B, MAFF, BCL11B, DTX2, CENPL, SALL3, MIPEP, ETFB, CLDND1, ISCA1, DAPK1, CMTM6, KRT8, BIRC5, MAGEB1, HSDL2, TXNDC5, PIGP, COL6A2, MRPS18A, TSPO, FNDC3B, CSNK1G1, MPDU1, IARS2, SIMC1, TWSG1, HTATIP2, MRPL37, HACD1, MTX3, IGFBP4, PKMYT1, ANKRD33B, CTSL, PRAG1, PGRMC2, FBXL20, B2M, PLAU, CIC, TMEM230, VAMP3, TPST2, LIN7A, JUND, RAP2A, TDRD15, MPP2, NGFR, BTD, PTGFRN, TAPBP, PIEZO1, COL11A1, DSE, GNPAT, MMAB, LAMB2, C14orf93, ZNF516, LDAF1, COL1A1, CRAT, GLT8D2, SYNPO, SRSF10, FANCB, TMEM245, SUMF1, NT5E, CLMP, CCKAR, ROR1, MCCC2, VAMP5, FDFT1, GLRX2, WDR25, SURF4, ZNF600, TUBB2B, TAGLN, SLC35D1, NECTIN2, NCBP2AS2, RBMS2, COL8A1, AARS2, STK16, FKBP7, OPA1, PHLDB2, SSR3, SLC4A4, MRPL15, LGALS1, MIA3, DNASE1L1, MICAL2, SMTN, UBTD1, RRAS, ABCB10, CNPY3, FKBP9, FICD, FHL1, RNF26, NTRK3, F3, TYRO3, JAG1, COLGALT2, VNN1, TAF13, ESYT1, SPARC, MEST, CAPN5, RAB23, BDH1, MFSD8, ZBTB4, PIGQ, CIBAR1, CMC4, IL13RA1, H1-3, LFNG, PEX26, RBMX, CAVIN1, CCDC106, TMEM62, RALB, NEGR1, MXRA8, LUM, CENPP, VIM, GPR183, CEP89, NIPSNAP3A, STOM, HSPB1, ACOT9, FBXO28, FN1, GLIS3, ERH, TSPAN3, FAS, ATXN7L3, ALG2, ZNF367, LRRC8A, RBP4, RSL24D1, SYBU, TMEM41A, COL12A1, HBEGF, MYL9, DECR1, HGSNAT, RNF217, MT-CO3, APOA1, ACAA1, KCNH1, DDR2, TMEM115, KDSR, UGCG, PSMB9, ITGA6, ACP2, PIGX, CHCHD5, LAMP2, DNAJC30, TMTC3, C6orf89, MCU, PIGM, ERP44, COL1A2, GREM1, CPVL, SMIM20, PODXL, TCIRG1, SLC25A4, TK2, POFUT2, MPRIP, NRP1, AZGP1, PCOLCE, NUBPL, ATP13A3, PZP, GNG12, GLIPR1, CD82, MOSPD1, ALDH6A1, SIDT2, TTYH3, FSTL1, ABCA1, PDLIM3, MRPL9, THBS1, BPHL, RMDN1, SLC25A21, DYSF, FBLL1, COL6A1, NFU1, DKK3, ACSF3, ACKR3, TMEM14C, MRPL16, COL5A1, TEF, RP2, CCDC71L, LEMD2, IBA57

Column: 12935_2025_4087_MOESM5_ESM.xlsx-S6B_sc_vs_11B_-_up-Unnamed_9
Genes (1090): HECA, VCP, LANCL1, CCDC97, RLIG1, SMPD3, EIF4EBP2, NAA10, FOXJ2, PLS3, DOCK4, IFIT3, MCF2L, PDAP1, PTPRZ1, CHMP4B, RBM12, SEPTIN9, SIGIRR, MAN1C1, PA2G4, ASMTL, MB, YARS1, C5orf22, PGK1, ZBED1, HUS1, AKR1B1, AGL, CAB39, RBM38, RYR2, ATG5, SEPHS2, PLCB4, BCL10, BRAT1, MACROD2, RAD51C, BZW1, PSME3IP1, ME1, MIIP, ADD3, FGFBP2, DHRS11, NT5DC1, VSNL1, JPT1, EEF1AKMT1, DDI2, PELO, BAIAP2L1, RAD54L2, AMZ2, CTAG2, GFPT1, UBE2C, SUGT1, ATAT1, STRIP1, SEMA6B, ASCC2, EIF3B, RPIA, ZC3H15, LAGE3, C1orf52, ALDOC, DCPS, UGDH, DYNC1LI1, NAA30, PFDN4, ZFAND5, ANKRD10, ACYP2, C22orf31, BAG5, GDI2, CRIP2, HSP90AA1, MAB21L2, PCLAF, DGKZ, EFHD2, DPYSL5, EEF2, MDP1, TANK, ACAT2, RRM2B, TXNDC9, PKM, EIF3M, MAP3K5, RASA3, YWHAG, GNPDA2, PSME1, CFDP1, CEP131, HAUS3, ETF1, CZIB, NME2, UBE2Q1, SERBP1, HAUS4, LDHB, HMGA1, NUDC, NUDCD1, PNP, TRIM58, HSPBP1, SRA1, DAP, PGPEP1, MYG1, PFKM, CCT6A, ARMC7, HAT1, ASL, SHKBP1, CDH15, UBE2R2, KLHL9, EIPR1, ENO3, FKBP3, NARS1, SOX13, NAMPT, EEFSEC, HAUS6, TSLIG3B, ZNF385B, TPP2, CBS, SPAG7, NUCKS1, HSPA4L, FBXO21, PEG10, CHN1, SFXN2, GSTT1, DMRT3, UBE2V2, PRKACA, SCIN, WDR35, PIAS2, CCT6B, AK1, SMAD4, TRIM2, SNAPC4, ZNF706, PAPOLA, TPI1, FARSB, STAT3, NAP1L1, RAB38, RANGRF, PREX1, LENG1, LUC7L2, PDXP, ACP1, SPINT1, DCTN2, PPM1A, PFKFB2, SELENOH, EEF1D, PAGE5, INPP4A, RTN1, EIF4EBP1, SPIN3, HINT1, CDV3, NFYA, TBC1D1, ARL3, NUDT14, ATOX1, PCNA, GYG2, ALDOA, MAPRE2, WDR13, ILKAP, AAMDC, APBA1, ENSA, ITPA, GSPT2, CRADD, ECD, TRAPPC4, ACOT11, LHX4, NPLOC4, SCYL2, GAB1, PKLR, METTL2B, TFG, RPP21, GON7, MTAP, GABPA, PFDN6, RUFY3, YWHAE, DOHH, WIPF2, NUTF2, GUSB, AP4S1, GMPS, HSBP1, DNA2, RANBP1, DIS3L, SORD, GNL1, DNM1, RPS10, DDX59, CHURC1, HMGB1, PARVG, ZFAND3, IRX5, TBC1D7, ASF1B, PM20D2, ARMC5, RPS6KB1, IMPACT, CPNE1, SRP72, ADAT2, SSBP2, EEF1G, GSK3B, TRAFD1, ASAP2, ANO5, ASRGL1, PI15, UBA1, UBA5, VPS4A, LYPLA2, TMA16, TRMT2A, RANBP3, FLYWCH2, GSS, UBE2T, SMAP2, AVEN, POLB, NRDC, SLC1A3, COL14A1, CRTC2, ITPK1, DPH2, TK1, MSH2, GMPR2, PGD, OTUB1, TP53RK, NT5C, XRCC4, VAV3, COMMD6, PPM1G, GALT, CHTF18, EIF4E2, NMD3, RRM1, TBCA, TMEM263, CMTR1, PGM2, RFK, TBPL1, TARS1, MOCS2, DENND4C, LCMT2, SLC6A15, HDGF, PRPS1, DDAH1, CLEC16A, LSAMP, MAP2, AACS, CSRP2, ABRACL, ZPR1, ALKBH2, CAST, RAD1, GNPNAT1, EIF2AK2, BLOC1S2, A2M, PDCL3, GGNBP2, UNK, UXT, UBA2, AHCY, GMFB, NECAP1, ANKRD39, PCBP2, NAA25, LSM1, TPD52, CMPK1, ELK1, SH3PXD2B, MYBL2, GGA1, RNPEPL1, PTPN23, RPSA, JMJD6, PALD1, SPART, BCAT1, EEF2K, HSP90AB1, GPX4, SERPIND1, SLC5A7, ANKRD44, LTA4H, CCDC32, URM1, R3HCC1, ADAT3, FKBP4, ODF2L, DPP9, FTO, GLO1, RBBP9, KCTD12, AMDHD2, FAF1, ASPSCR1, UFD1, ARRB2, KBTBD6, STIL, PLAA, MEX3A, LRMDA, DGKH, IFI44, CASP3, UBE3A, TSLIG1, XPNPEP1, MTPN, CCDC92, DPH7, MAPK1IP1L, PRMT6, SOD1, RSRC2, UBE2N, RAVER2, FASN, NAT9, EIF2S3, HMGB3, PRDX1, C2orf76, PRDX6, ARK2N, RAVER1, EIF2B2, DFFA, FHL2, GABPB1, PUS3, LRP2, ZXDB, TEX30, LIG1, DDT, IQGAP2, ASNS, HIRIP3, EIF5A, BAIAP2, RGS10, GART, ARHGDIA, EIF2D, TDP1, CYFIP2, SARS1, ARHGEF16, BCCIP, NUDCD2, UBE2E1, TRMT112, LIMCH1, HGH1, S100A6, EIF2B5, NUDT1, MTMR12, AIP, EEF1A2, NSUN2, GSTM3, PSMA5, NARF, HPRT1, CAND1, FAM221A, SMARCAD1, PAPSS1, VGLL4, ALKBH4, SMS, RASSF2, MAT2B, CLNS1A, TUBGCP4, PRUNE1, ENHO, BOLA2B, MSH6, STK38L, FARSA, GTF2B, RNH1, TDP2, FNTA, TCF12, UBA3, SEPHS1, CSTB, SLFN11, ASDURF, EIF2A, PDE6D, NQO1, TBCB, RPS21, ACOT7, ENO2, OLA1, KLHDC2, PSME3, SAMHD1, PAFAH1B3, GRB2, CAMK2D, TUSC1, ZMIZ1, UBQLN2, RASA2, NAA16, LCP2, APPBP2, MAP7D2, PSAT1, TLK2, GLRX3, MCM3, BID, CHEK2, PREP, NBEA, SH3BGRL2, SGTA, DPYD, KAZN, GINS3, CTPS1, RWDD4, KCNN3, PPP1R11, SMAD2, UBE2V1, GPM6A, APEX1, ELAPOR2, DNAJC2, TLN1, BTF3, TXLNG, TALDO1, ACBD6, NHSL1, TRIM46, UBP1, FN3KRP, SETD7, UCHL1, ARMC6, SRP19, TTLL12, EEF1A1, DENR, CHORDC1, EDF1, NASP, CNBP, PARG, YWHAB, APPL1, MEMO1, NUDT15, MCMBP, APIP, DBR1, SH3GLB2, METTL3, PIK3C2B, PFDN5, EEF1B2, YAF2, CCNDBP1, SRP68, PPM1B, ZNF593, ABCE1, GAPDH, RPS6KA6, RTCA, SAE1, UCK2, CARHSP1, UCK1, OGFOD1, OSGEP, ANP32A, GATD1, SOX6, NUDT5, DCPH1, PFAS, AAMP, CKM, CHMP7, TUT4, ANKRD54, PDCD5, RNASEH2C, CGN, UBE2A, SP7, EVL, FNTB, HEBP2, NACA, DAB1, SASS6, FOCAD, XIAP, PRXL2B, GPBP1L1, WIPI2, CFAP298, ADSL, PHKG2, FABP5, GLRX, PTAR1, TNKS, LYSMD1, RACK1, TSNAX, MEF2C, POLR3G, UBE2E3, DYNLT1, SERGEF, NOL3, SEPSECS, UBE2K, CIAO1, CNDP2, SUB1, PLCG1, EIF5B, G6PD, METTL1, SMYD3, DMTF1, PARK7, CSK, CYTH1, DPYSL3, UBFD1, WASHC3, WDR77, SZRD1, PCBD1, PPFIBP2, AMMECR1L, ARHGDIB, PCDH9, ADD1, NME1, LMO4, CPNE3, PCIF1, FLCN, GPI, PTPA, HELZ, GSTM4, NTAN1, MCM6, CHTF8, FHOD1, PYM1, SLC7A2, PIR, PYROXD1, NAF1, PAICS, C21orf91, IDH1, VBP1, LRBA, EIF4A1, MARCKSL1, FBXO33, HEATR3, DSTN, PPP2R2A, PIAS3, SLC44A5, UBR7, DNAJC7, MSX2, SEPTIN8, ISOC1, DHPS, PTRHD1, CDC42EP3, SET, INPP1, EPM2AIP1, PHKA1, PAXX, WDR45B, KEAP1, ANP32E, DCLK1, KHDC4, UBAP2, SELPLG, GIT1, GPRASP2, CYP27C1, SLBP, MCRIP1, APEH, CAMK1, TSR1, UROD, CDC42EP4, TRMT1, COPRS, CXCL14, SP6, DYNC1I1, NANP, CIAO2B, NAE1, TCF7L2, ZNF358, TIGAR, TCF7, MTHFD1, MCM2, UCHL3, FIRRM, LRRC42, SMURF2, USP5, CASP9, ARL2BP, UBE2S, PRPSAP1, NAA15, DNAJA1, TCF3, USP3, PYGO2, DYNC2I2, SEPTIN5, MYO10, GSTP1, VARS1, WDCP, STK39, NR2C2AP, PRMT7, GTF3A, STK24, SHPK, TRPT1, GMPPB, LRRC47, CRABP2, ACO1, GNPDA1, VPS26C, RABEP2, CAPS, PDCD10, CRTC1, PLS1, CCDC25, TBC1D22B, TRAPPC6B, UBASH3B, XPO7, CGGBP1, PPP5C, THOP1, TXNDC17, CHMP4A, MLH1, EIF2S1, STMN1, DCK, DHFR, KIAA1143, SIRT1, LAMB1, STRAP, SEPTIN2, PRPF39, PRUNE2, UBXN2A, PCP4L1, SCLY, BDH2, ADI1, CNRIP1, PRRX2, TTC39C, GSN, PLPBP, PDCD2L, TECPR1, NEDD8, VTA1, TFDP3, STMN2, MAPK8, TRIR, EML4, ENGASE, HAUS1, NHEJ1, BIN1, RNF123, SIRT6, GGCT, PTMA, PRKAR2B, GMNN, DUS3L, PPM1F, MAML1, PPIA, DDX19B, OGFR, KATNA1, PER1, APBA3, SBDS, GRIPAP1, TRIM25, CFAP410, CHFR, AHSA1, RPS28, DPP3, PARD6B, B4GALT5, COPS7B, MTHFSD, TSEN54, NFKBIA, PDXK, CORO7, KIF2A, NCALD, GMDS, GLI2, FKBP1A, SH2B1, TBCD, BAG6, NTAQ1, ITCH, PANK4, CAMKMT, TFCP2, ADISSP, NPRL3, PEPD, MEF2D, PTGES3, DYNC1I2, PHOSPHO1, RNGTT, FAIM, RELCH, WDR4, EIF5, SSU72, NHERF1, BTF3L4, CRLF3, DEPDC5, ITGB2, CLGN, PPA1, TMCC3, NHLRC2, ISG15, CMTM8, ZFYVE19, DENND1B, FAM50A, TLE4, NUAK1, TXNL4B, HMGB2, LANCL2, PIN1, PRELP, TRIM36, PPAT, SCRN2, NFATC2IP, SRI, SMAD5, PLEKHA6, ARIH2, TYMS, CDKN2A, ABCF2, PAN3, RCHY1, GALK1, RAB11FIP1, TKFC, CACYBP, DDHD2, HSPH1, MGLL, ELMO1, JPT2, PACSIN2, PTGR2, CYTH2, TBC1D13, CHAC2, USP38, PAK1, SBNO1, PTPN11, BASP1, TPRKB, GCLC, PGK2, CHN2, DTD1, SH3KBP1, PCNP, ABCF1, ITGA4, PSME2, MAPRE1, STAMBP, TNRC6C, KLHL5, WIPF1, EIF2B1, APRT, DNM1L, CCT8, RBM18, THBD, LGALSL, ATP6V1G2, HPF1, SH3BGRL3, C18orf32, CRIPT, MND1, TXNRD1, COL22A1, DIS3, SHROOM2, PTMS, ANXA7, NAA20, IAH1, TKT, NEK4, CDK4, IFT25, ALDH1A3, NOSIP, PPP1R9A, SLC7A6OS, EIF1AX, UBE2O, BCR, AARSD1, RNF220, ORC6, CKS1B, DDAH2, RGS14, IMPDH2, KIF21A, CCDC43, SPRY4, NABP2, GFUS, YWHAQ, MCM4, ALDH1A1, PMS1, TBC1D4, TYW3, MAPRE3, EIF1B, AKT1, KLHL42, IPO7, SMYD4, PPP1R14B, CIAPIN1, AARS1, IRF3, WDSUB1, FAH, RECQL, DUSP12, C9orf78, UBE2L3, DFFB, TCP1, UBAC1, PLCL2, DBI, LYSMD2, UCKL1, CCT3, PGAM1, RRM2, CDC37L1, AHCYL2, CHEK1, INPP5B, IPO4, TMEM119, DPYSL2, TUBAL3, TTC27, HARS1, HAUS7, UBXN1, ENOPH1, RTF1, GABARAPL2, CKMT1B, LBH, CMYA5, FAM117B, SSB, SEC23B, SOX9, KIF21B, FDPS, MAT2A, GDI1, SKA1, ACYP1, PHGDH, ABLIM1, CDC45, S100A13, CSDE1, HS1BP3, UPP1, KLF16, PRPSAP2, CARMIL1, TCAF1, BKGD, EIF1, TRMT11, DCTPP1, MEX3B, SKA2, MAP2K6, CHML, KATNIP, PUS7, MVB12B, PTOV1, EIF4B, REPIN1, HSPA14, NSFL1C, GNE, SMAP1, RAD17, HMCES, RNPEP, S100A1, MLLT11, PCSK1N, PPM1L, CHMP2A, OXSR1, GLOD4, IFT57, NADK, GSK3A, PQBP1, CHMP2B, ALDH16A1, CIAO2A, ITFG2, UBE4B, MIF, PTS, CAMK4, HYPK, ELMO2, LUC7L, FBRSL1, PEBP1, RCC2, CORO1A, PDRG1, NAB2, RAB39B, DNM3, HBS1L, RAD51AP1, CRK, PFDN2, ZBED8, SRM, THUMPD1, CTPS2, TWF2, PPP6R3, SLC16A10, RABGAP1, ZNF622, CAMK2B, PCBP1

Column: 12935_2025_4087_MOESM5_ESM.xlsx-S6C_sc_vs_6C_-_down-Unnamed_9
Genes (223): BOK, B2M, HLA-B, RALA, ERBB2, SSH1, SSR1, TAP1, TTL, FHIP1A, DNAJC30, MAFF, AURKAIP1, COL5A2, CKB, NDUFA12, NXT2, COL1A2, EFEMP2, KRT8, SIDT2, CLGN, TCTA, ZDHHC12, AMACR, TUBB2B, ATP2B4, TNS2, ITGA11, KDELR3, MEGF6, LDB3, TPM2, CEP85L, ACSF3, SRD5A3, FOXRED2, GBP2, CSF1, PXDC1, KRT6B, P4HA2, TGM3, COL18A1, COL1A1, MUC1, PSMB9, TTYH3, POFUT2, SOD3, SELPLG, PDLIM3, HBEGF, TAP2, APOA1, SDHAF4, S100A9, MYL9, VTN, EFNB2, VLDLR, FITM2, PPP1R9A, PHLDB2, TMCC2, ATL3, CORO2B, GPC6, DYSF, GGH, LITAF, MGAT4A, CGB8, TSPAN3, MARK1, COL3A1, MT-CO2, AHNAK2, GAS6, ERFE, SLC7A11, HFE, WDR25, YBX3, TNFRSF9, LSAMP, DNAJC14, RSAD1, TMEM184C, KIAA0586, EFNA1, TADA1, ABLIM3, SLC35B3, SGCD, CRISPLD2, ERBIN, COL11A1, IGFBP7, RELT, ATP2A1, SLC36A1, CDH8, FAS, CLIC3, NDUFA3, TSPAN2, HACD1, SLC25A4, ATP5MJ, RRAS, INA, SPANXB1, FICD, BNIP2, A2M, CAV2, H1-5, PKP3, RGS17, ACOX3, SPARC, CAV1, MT-ND5, CPA4, SDCBP, S100A4, MYO1D, MXRA8, PGAP6, MYO3B, CNIH4, BPHL, KRT80, ABCA1, CYB5D2, ALDH4A1, JUP, IGFBP4, PODXL, MEST, FNDC10, MT-ND3, RNF149, NTM, ACKR3, FZD1, LPAR1, PCOLCE, APOH, LRRC17, ST6GALNAC3, ALDH1B1, TK2, CCDC106, COL5A1, DAB2, MT-CO3, TEAD3, ACSS3, IFNAR2, SLC4A4, PPM1L, TAPBP, SMIM7, ATXN7L3, CDK14, SORBS2, ATXN1, ARL6IP6, DDR2, MYH14, CHDH, NSUN5, PIN4, DAB2IP, NBL1, KRT18, FNBP1, PPP1R1B, PZP, COLGALT2, CDH2, ITGA5, SLC9A1, AFAP1L2, SLC38A2, TRIM62, PLCD3, FBN1, DTX2, FSTL1, MTARC2, HOXA13, B9D1, MYL1, DLG4, LDAF1, UBTD1, ELFN2, GZMB, ITIH4, TAGLN, GALNT3, LBR, GPR183, AMER1, IGF2BP1, PNPLA2, ITGB3, PIGP, MAP1B, EPHX1, NDFIP1, IL13RA1, ACTA2, USP6NL, ECM1, HSPB1, SSPN, PCDHB11, RAP2A, TOMM7

Column: 12935_2025_4087_MOESM5_ESM.xlsx-S6D_sc_vs_6C_-_up-Unnamed_9
Genes (194): KRT2, PRDM4, ITPK1, YWHAQ, ARMC5, NTAN1, CTAG2, COPRS, EEF1AKMT1, ZNF28, CDC42EP3, DCAF10, ANKRD10, RASSF2, PCDHB7, KATNIP, SSBP2, B4GALT5, C1QTNF5, LHX4, APBA1, ZBED1, ITGA10, CRABP2, TANK, SEPTIN4, COL14A1, CAPS, PFKFB2, KIF21B, NUDT15, MSX2, ZNF260, ZNF593, MEF2C, DCLK1, KLHL5, TFDP3, C21orf91, SMPD3, DNA2, SLC6A15, MAB21L2, COMMD6, SET, ASAH2, GPS2, DHPS, MYBL2, MVB12B, SNAPC4, INPP5B, RPP21, SP6, R3HCC1, SFXN2, CPNE1, CCDC92, PTOV1, MB, FAM221A, RAD17, SAGE1, WDR35, DENND4C, HAUS4, PIP, DCHS2, VAMP1, GPM6A, FAH, ANO5, RAB39B, UCK1, TNKS, NABP2, E2F8, E2F1, CRLF1, PRUNE2, RNF220, RAD51AP1, POP7, KRT9, RPS6KA4, ACP1, ICA1, HGS, ARMC7, MIIP, CDC37L1, CAMK2D, PLEKHA6, CHST7, ALDH1A1, PRELP, DPYSL2, MAP2, MCRIP1, PTMA, DPYSL5, PYGO2, FBXO21, VCF1, ZNF367, C22orf31, B4GALT1, SH3BP5L, PTGFRN, TTC39C, LMO4, KLF3, SKA2, ZBED5, UBE2V2, TLK2, NARF, PCLAF, CAMKMT, SLC7A6OS, SPRY4, CMTM8, DCAF4, SLC1A3, AHCYL2, VGLL4, MAGEB1, IFT57, NOS1AP, MT-ATP6, CRTC2, RPP14, PEG10, GALT, S100A3, RAB11FIP1, UBE2R2, TBPL1, VAV3, CCDC117, GGNBP2, RBM47, DMTF1, ELMO1, NAA16, ZNF444, PCP4L1, KLHL12, ZBTB5, ALDH1A3, SIGIRR, RPL35, RAB38, MAMDC2, ENHO, PSAT1, SMARCA1, SERPIND1, HMGB1, PER1, CRLF3, ZNF706, POLR3G, LINGO2, TDP2, ORC6, CAMKK2, PTS, HAUS7, SRPX, FGFBP2, CHML, MAPK8, PAGE5, ELK1, MAP2K6, EIF4EBP1, AMMECR1L, UBE2O, SOX9, NDEL1, SERPINI1, UXT, SHKBP1, PRKAG2, PUS3, DFFB, ASTE1, MAN1C1, KAZN, UBXN2A, ARK2N, RYR2, KLF16

Column: 12935_2025_4087_MOESM5_ESM.xlsx-S6E_sc_vs_KO_-_down-Unnamed_9
Genes (145): CDH2, PHLDB2, AMACR, SPARC, DAB2, AHNAK2, LDB3, CNIH4, ITGA5, SPANXB1, TAGLN, SLC4A4, CCDC106, APOH, SIDT2, FZD1, B2M, ALDH1B1, ATXN7L3, CRISPLD2, DNAJC30, INA, GAS6, EFNB2, TMCC2, COLGALT2, ELFN2, HBEGF, ZDHHC12, TK2, ATL3, ATXN1, YBX3, PSMB9, DTX2, FICD, HSPB1, RRAS, ITGA11, MAFF, FBN1, PDLIM3, CYB5D2, LRRC17, SOD3, KRT80, TSPAN3, PCDHB11, MTARC2, MEST, P4HA2, BPHL, COL5A1, HFE, COL1A1, COL1A2, KRT8, CHDH, JUP, NTM, NBL1, CGB8, APOA1, UBTD1, CAV1, RNF149, EPHX1, CAV2, FITM2, NXT2, ACKR3, RAP2A, ACSS3, IGFBP4, TAP1, LBR, TTYH3, ATP2B4, PZP, TGM3, CKB, WDR25, IL13RA1, SLC25A4, AURKAIP1, TEAD3, FSTL1, HLA-B, IGF2BP1, SSR1, KDELR3, FNBP1, FNDC10, MGAT4A, LDAF1, PNPLA2, SLC36A1, TMEM184C, TAPBP, ABCA1, TSPAN2, COL5A2, TUBB2B, LPAR1, ECM1, PIGP, IGFBP7, PODXL, NDFIP1, KRT6B, HACD1, TAP2, SDCBP, ERBIN, ACTA2, SSPN, ACSF3, DDR2, MEGF6, MYL9, MT-CO3, TNFRSF9, ERFE, ABLIM3, FAS, COL11A1, ITIH4, CPA4, PLCD3, COL3A1, MYL1, EFEMP2, GBP2, DYSF, COL18A1, TOMM7, MXRA8, GPR183, POFUT2, CSF1, DNAJC14, S100A9, SLC35B3, PCOLCE, KRT18

Column: 12935_2025_4087_MOESM5_ESM.xlsx-S6F_sc_vs_KO_-_up-Unnamed_9
Genes (142): CRTC2, PYGO2, SLC1A3, CAMKMT, SLC7A6OS, EEF1AKMT1, DFFB, DPYSL2, CAMK2D, COPRS, APBA1, HAUS4, VGLL4, TNKS, UXT, RAB38, UCK1, ZNF706, CCDC92, KLF16, HAUS7, PUS3, DMTF1, SPRY4, SLC6A15, ORC6, MIIP, SOX9, ANKRD10, RPP21, NTAN1, R3HCC1, MAPK8, PLEKHA6, B4GALT5, MAP2K6, PTMA, FAH, MAB21L2, TDP2, ARMC5, KATNIP, ZBED1, ACP1, PRELP, LHX4, SNAPC4, PCP4L1, UBE2O, KLHL5, DPYSL5, TLK2, ALDH1A3, UBE2V2, TANK, HMGB1, FGFBP2, ARK2N, NAA16, SP6, PFKFB2, INPP5B, SERPIND1, SMPD3, UBXN2A, RAD17, PEG10, RNF220, MCRIP1, PCLAF, RYR2, DENND4C, CHML, RAD51AP1, C21orf91, PSAT1, ITPK1, CDC42EP3, WDR35, PRUNE2, YWHAQ, ELMO1, UBE2R2, PER1, TTC39C, CPNE1, MYBL2, NABP2, MSX2, CTAG2, PAGE5, GGNBP2, DNA2, MB, MAP2, CMTM8, CAPS, VAV3, POLR3G, PTOV1, CDC37L1, SHKBP1, FBXO21, TBPL1, MVB12B, DHPS, GPM6A, ARMC7, IFT57, RAB39B, CRABP2, CRLF3, MAN1C1, NUDT15, KAZN, LMO4, KIF21B, ENHO, MEF2C, EIF4EBP1, COL14A1, ALDH1A1, TFDP3, RAB11FIP1, SIGIRR, GALT, PTS, C22orf31, AMMECR1L, ZNF593, SET, FAM221A, AHCYL2, COMMD6, RASSF2, SFXN2, SKA2, ANO5, ELK1, NARF, DCLK1, SSBP2

Column: 12935_2025_4087_MOESM7_ESM.docx-0-Unnamed_0
Genes (33): SPARC, CSF1, EFNB2, ITGA11, TUBB2B, APOH, NBL1, CDH2, ACKR3, ECM1, COL5A1, RAP2A, SDCBP, DAB2, COL1A1, S100A9, COL3A1, PHLDB2, JUP, ATP2B4, HBEGF, ITGA5, APOA1, LPAR1, PODXL, HSPB1, RRAS, ACTA2, CAV1, GPR183, FSTL1, DDR2, GAS6
